Paper: PMC5445530
Source: Rummagene, which extracts columns of genes from supplementary tables. Genes are given as human symbols even where the study used another organism, and not in the table's order.

Column: oc7b00134_si_004.xlsx-BA_and_cholesterol_common_targe-Unnamed_2
Caption: oc7b00134_si_004.xlsx
Genes (146): AAAS ADPGK AGPAT5 ALDH3A2 ALG1 ARV1 ATL3 ATP13A1 ATP2A2 ATP2C1 BCAP31 BFAR BNIP1 BRI3BP CAMLG CANX CCDC47 CDKAL1 CHST14 CISD1 CKAP4 CLPTM1 CLPTM1L CNTNAP1 COMT CPT1A CRELD1 CYP20A1 DCAKD DERL1 DERL2 DHCR24 DHRS13 DHRS7 DPY19L4 ELOVL5 EMD ESYT1 ESYT2 FAM114A2 FDFT1 FNDC3A FNDC3B FRMD3 GALNT2 GGCX GOLIM4 GOSR1 GOSR2 GPRC5A GPX8 HACD1 HK2 HM13 HMGCR HMOX2 HSDL1 ITPRIP L1CAM LEMD3 LRRC59 LY6K MAGT1 MGST2 MIA2 MIA3 MTCH1 MTCH2 MTDH NCLN NCSTN NEMP1 NOMO2 PDE3B PGRMC1 PGRMC2 PIGG PIGK PIGU PKD2 POMT1 POR PREB PTDSS2 PTPN1 RAB11A RAB18 RAB29 RDH11 REEP5 RTN4 RUSF1 SACM1L SAR1B SARAF SCAP SCD SEC22A SEC61B SEL1L SGPP1 SLC25A12 SLC25A4 SLC25A6 SLC27A2 SLC30A5 SLC30A7 SLC4A2 SQLE SSR1 SSR4 ST7 STIM1 STT3A STT3B STX18 SUN1 SUN2 SURF4 SYVN1 TBL2 TIMM21 TMED1 TMED2 TMED5 TMEM131 TMEM214 TMEM38B TMPO TMUB2 TOMM22 TOR1A TOR1B TRIM13 UBAC2 UBE2J1 UBIAD1 VANGL1 VAPB VEZT VKORC1L1 VRK2 YIF1A YIF1B ZDHHC6 ZMPSTE24

Column: oc7b00134_si_004.xlsx-Specific_BA_targets-Unnamed_2
Caption: oc7b00134_si_004.xlsx
Genes (523): ABCB1 ABCB10 ABCB8 ABCC1 ABCD1 ABCD3 ABHD12 ABHD16A ABHD3 ABHD6 ACBD5 ACOX1 ACSL1 ACSL3 ACSL4 ACSL5 ADAM10 ADAM15 ADCK1 ADD1 ADGRG6 AFG3L2 AGK AGPAT1 AGPS AHCTF1 AHNAK AIFM1 AKAP1 ALB ALDH3B1 ALG3 ALG5 ALG9 ALPP AMFR ANO10 ANO6 ANTXR1 APOB APOE APOOL APP ARFGAP1 ARL1 ARL6IP6 ARMC10 ARMCX3 ASPH ATAD1 ATAD3A ATAD3B ATG9A ATL1 ATL2 ATP5F1C ATP5PB ATP5PD ATP6V0A1 AUP1 B3GAT3 BACE2 BAG2 BCAP29 BCKDHA BLTP2 BPNT2 BSG C18orf32 C2CD2 CA9 CALR CALU CANT1 CAVIN1 CCDC134 CCDC51 CD44 CDS2 CERS1 CERS2 CERT1 CHCHD3 CHST3 CISD2 CLCC1 CLEC2B CNPY2 COL4A2 COMTD1 COX15 COX16 COX20 COX5A COX7A2 COX7A2L CPT2 CRTAP CSNK1A1 CT83 CTSA CTSC CTSD CYB5B CYB5R1 CYB5R3 CYP2S1 CYP51A1 DDRGK1 DEGS1 DGAT1 DHRS1 DHRS3 DHRS7B DIPK2A DLG1 DNAJB11 DNAJB12 DNAJC1 DNAJC10 DNAJC14 DPY19L1 ECE1 EFEMP1 ELOVL1 EMC1 EMC2 EMC6 EMC7 EPHX1 ERGIC1 ERGIC3 ERLIN1 ERLIN2 ERMP1 ERO1A ERP29 FAF2 FAM162A FAM177A1 FAM3C FAM8A1 FAR1 FBXL20 FECH FICD FITM2 FKBP10 FKBP9 FN1 FOXRED1 FTO FUBP3 FUS GAA GALNT1 GALNT7 GDAP1 GDPD3 GK GLB1 GLG1 GNPAT GNS GOLGA2 GOLGA5 GOLGB1 GPAA1 GPAT4 GPD2 GPRC5C GRAMD1A GRAMD1B GRAMD2B GRN HACD3 HACL2 HADHA HCCS HEBP1 HINT3 HLA-C HNRNPA3 HNRNPDL HNRNPH1 HNRNPH2 HNRNPH3 HS2ST1 HSD17B11 HSD17B12 HSP90B1 HSPA13 HSPA5 HTATIP2 HYOU1 ICMT IFI30 IFITM1 IFITM2 IFITM3 IGF2BP1 IGF2BP3 IGF2R IGFBP7 IKBIP IMMT ITGA3 ITGB1 ITGB4 ITGB5 ITM2B ITPR1 ITPR3 KDELR1 KDSR KTN1 L2HGDH LAMA5 LAMC1 LARP4 LARS1 LBR LCLAT1 LEMD2 LGALS3BP LMAN1 LMF2 LMNA LMNB1 LMNB2 LOX LPCAT1 LPCAT3 LPCAT4 LRRC8A LSS MAN1B1 MAN2A1 MARCHF5 MARCHF6 MAVS MBOAT2 MBOAT7 MCCC2 METAP1D MFF MFN1 MFN2 MFSD1 MGAT2 MGST1 MGST3 MICU1 MINPP1 MIPEP MISO1 MMAB MOSPD2 MSMO1 MT-CO2 MTARC1 MTARC2 MTFP1 MTFR1 MTO1 MTX1 MTX2 MUL1 MYO19 NBAS NCEH1 NDC1 NDUFA13 NDUFB10 NDUFB11 NDUFB3 NDUFB6 NDUFC2 NFXL1 NME3 NNT NPC1 NR1H4 NRM NSDHL NT5C3A NUCB1 NUCB2 NUP155 NUP205 NUP210 NUP35 NUP37 NUP62 OCIAD1 ODR4 OPA1 OSBP OSBPL3 OSBPL5 OSBPL8 OSBPL9 OTULINL OXA1L P3H1 P3H2 P3H4 P4HA1 P4HA2 P4HB PAF1 PAQR7 PBXIP1 PCCB PCSK9 PCYOX1 PCYT1A PDE3A PDIA3 PEG10 PEX14 PEX16 PGAP2 PHB1 PHB2 PIGN PIGO PIGQ PIGT PISD PITRM1 PKMYT1 PLD3 PMPCB PNKD PNPLA6 POLRMT POMK PON2 PPT1 PRDX4 PRKCSH PRR11 PRSS21 PRXL2A PSAP PSMB2 PSMB5 PTDSS1 PTGES PTGES2 PTRH2 PVR QPCTL QSOX2 RAB24 RANBP2 RBMX RCE1 RCN1 RCN2 RDH14 RER1 RETSAT RFT1 RHBDD1 RHOT1 RHOT2 RMDN1 RMDN2 RMDN3 RMND1 RNF121 RPLP2 RPN1 RPN2 RTN3 SAMM50 SCARB1 SCCPDH SCO1 SCO2 SDHB SEC11A SEC61A1 SEC61A2 SEC62 SEC63 SELENOS SELENOT SFXN1 SFXN3 SFXN4 SGPL1 SIL1 SLC12A3 SLC15A4 SLC16A6 SLC25A1 SLC25A10 SLC25A11 SLC25A13 SLC25A15 SLC25A19 SLC25A20 SLC25A22 SLC25A24 SLC25A28 SLC25A3 SLC25A32 SLC25A33 SLC25A44 SLC25A46 SLC25A5 SLC30A1 SLC30A6 SLC33A1 SLC35B2 SLC35E1 SLC35F2 SLC37A4 SLC41A3 SLC5A3 SLC61A1 SLC6A6 SLC6A8 SLC75A1 SLCO4A1 SMPD2 SMPD4 SNX19 SOAT1 SPCS2 SPPL3 SPTLC1 SPTLC2 SQOR SREBF1 SRPRB ST3GAL4 STARD3 STARD7 STING1 STX5 SURF1 SYNCRIP TAF15 TAP1 TECR TEX264 TFRC TGFB1 TGFBR1 THEM6 TIMM17B TIMM23 TIMM23B TIMM44 TIMM50 TIMMDC1 TM9SF2 TM9SF3 TM9SF4 TMC7 TMCO1 TMED3 TMED7 TMEM106B TMEM11 TMEM120B TMEM126A TMEM135 TMEM160 TMEM161A TMEM165 TMEM201 TMEM209 TMEM245 TMEM259 TMEM33 TMEM41A TMEM41B TMEM43 TMEM68 TMEM87A TMEM97 TMT1A TMTC3 TMUB1 TMX1 TMX2 TMX3 TNFSF9 TOMM40 TOMM70 TOR1AIP2 TPR TRABD TRAM1 TSPAN6 TTC13 TTYH3 TXNDC16 TXNDC5 TYSND1 TYW1 UBXN4 UGCG UNC93B1 UQCR10 VDAC1 VDAC2 VDAC3 VIM VKORC1 VMA12 VPS13A WFS1 WLS XXYLT1 YIPF3 YIPF4 ZNF326

Column: oc7b00134_si_002.xlsx-P1_targets_list-Unnamed_2
Caption: oc7b00134_si_002.xlsx
Genes (553): AAAS ABCB1 ABCB10 ABCB7 ABCB8 ABCD1 ABCD3 ABHD12 ABHD16A ABHD6 ACBD5 ACOX1 ACTN1 ACTN4 ADAM10 ADAM15 ADCK1 ADCK5 ADK ADPGK AFG3L2 AGK AGPAT5 AIFM1 ALB ALDH18A1 ALDH1B1 ALDH3A2 ALDH3B1 ALDH7A1 ALG1 ALG5 ALG9 AMFR ANO10 ANO6 APMAP APOB APOO APOOL APP ARL6IP6 ASPH ATAD1 ATAD3A ATAD3B ATG9A ATL2 ATL3 ATP12A ATP13A1 ATP1A1 ATP2A2 ATP2B1 ATP2C1 ATP4A ATP5F1A ATP5PB ATP5PD ATP6AP1 ATP6V0A1 AUP1 BAG2 BAG6 BCAP31 BCKDHA BPNT2 BRI3BP BST2 C2CD2 CALU CANX CAVIN1 CCDC47 CCDC51 CDKAL1 CDS2 CERS1 CERS2 CHCHD3 CHD2 CHST14 CISD1 CKAP4 CLCC1 CLPTM1 CLPTM1L CNST CNTNAP1 COMT COQ3 COQ5 COX15 COX16 COX20 COX4I1 COX5A COX7A2 CPT1A CPT2 CRELD1 CRTAP CTDSPL2 CYB5B CYB5R3 CYC1 CYP20A1 CYP51A1 DAGLB DCAKD DCK DDX10 DDX28 DEGS1 DERL1 DERL2 DGAT1 DGKE DHCR24 DHCR7 DHODH DHRS1 DHRS13 DHRS7 DNAJB12 DNAJC1 DNAJC11 DNAJC3 DPY19L4 DST ECH1 ECPAS EEA1 ELOVL1 EMC1 EMC7 EMD EPHX1 ERGIC1 ERGIC2 ERGIC3 ERLIN2 ERMP1 ERP29 ESYT1 ESYT2 FAF2 FAM162A FAM3C FAM8A1 FAR1 FDFT1 FECH FLOT1 FN1 FNDC3A FRMD3 FUBP1 FUBP3 GALNT1 GCNT2 GDE1 GDPD3 GGCX GHITM GLG1 GLT8D1 GNPAT GOLGA2 GOLGB1 GOLIM4 GOLPH3 GPAA1 GPD2 GPRC5A GPX8 GRAMD1A GRAMD1B GRN GSTO1 HACD3 HACL2 HADHA HAX1 HCCS HINT3 HK1 HK2 HLA-A HLA-C HM13 HMGCR HMOX2 HNRNPA3 HNRNPC HNRNPDL HNRNPF HNRNPH1 HNRNPH2 HNRNPH3 HNRNPM HSD17B11 HSDL1 HSP90B1 HSPA13 HSPA5 HTATIP2 HYOU1 ICMT IDH2 IDH3G IGF2R IKBIP IMMT ITGB1 ITGB4 ITPR1 ITPR3 ITPRIP JAGN1 KDSR KHDRBS1 KHSRP KTN1 L1CAM LACTB LBR LEMD2 LEMD3 LETMD1 LGALS3BP LMAN1 LMNA LMNB1 LMNB2 LPCAT1 LPCAT3 LPCAT4 LRPPRC LRRC59 LSS LY6K MAGT1 MAN2A1 MARCHF5 MARCHF6 MBOAT7 MCM2 MFN1 MFN2 MGST3 MIA2 MIA3 MIPEP MMGT1 MOV10 MPRIP MRPL45 MSMO1 MT-CO2 MTARC2 MTCH1 MTCH2 MTDH MTFP1 MTHFD1L MTX1 MTX2 MYO19 NASP NCEH1 NCLN NCSTN NDC1 NDUFA11 NDUFB10 NDUFB11 NDUFB3 NDUFC2 NDUFS7 NDUFS8 NELFA NEMP1 NFU1 NFXL1 NIPSNAP1 NNT NOMO2 NPC1 NRM NSDHL NT5DC2 NUCB1 NUCB2 NUMA1 NUP155 NUP205 NUP210 NUP35 NUP37 NUP93 OCIAD1 ODR4 OPA1 OTULINL OXA1L P3H1 P3H2 P4HB PARL PBXIP1 PCCB PCYOX1 PDE3A PDHA1 PEX11B PEX16 PGRMC1 PGRMC2 PHB2 PIEZO1 PIGG PIGK PIGO PIGS PIGT PIGU PISD PITPNB PITRM1 PKD2 PLD3 PLEC PLOD3 PMPCB PNPLA6 PNPLA8 POMK PON2 POR PRAF2 PREB PRELID3B PRSS21 PRXL2A PSAP PSMA3 PSMA6 PSMB4 PSMB6 PSMD3 PTDSS1 PTDSS2 PTGES PTGES2 PTGR3 PTPN1 PTRH2 QPCTL RAB10 RAB11A RAB11B RAB1A RAB24 RAB29 RAB32 RAB34 RAB9A RBM10 RBMX RCN2 RDH11 RDH13 RETSAT RMDN3 RMND1 RNF20 RP2 RPN1 RPN2 RRBP1 RTN3 RTN4 RTN4IP1 RUSF1 SACM1L SAMM50 SAR1A SCARB1 SCCPDH SCO1 SCO2 SEC11A SEC22A SEC61A1 SEC62 SEC63 SEL1L SFPQ SFXN1 SFXN3 SFXN4 SGPL1 SGPP1 SLC16A3 SLC25A1 SLC25A10 SLC25A11 SLC25A12 SLC25A13 SLC25A15 SLC25A16 SLC25A19 SLC25A20 SLC25A22 SLC25A24 SLC25A25 SLC25A32 SLC25A33 SLC25A35 SLC25A36 SLC25A39 SLC25A4 SLC25A44 SLC25A46 SLC25A5 SLC25A6 SLC27A2 SLC29A1 SLC30A5 SLC30A7 SLC33A1 SLC35B2 SLC35F2 SLC37A4 SLC38A5 SLC5A3 SLCO4A1 SMOC1 SMPD4 SOAT1 SPCS2 SPTBN1 SPTLC1 SPTLC2 SQLE SQOR SRPRB SSR1 SSR4 ST3GAL4 ST7 STIM1 STOML2 STT3A STT3B STX10 STX18 STX5 STX6 SUN1 SUN2 SURF1 SURF4 SYNE2 SYNGR2 SYVN1 TAF15 TBL2 TECR TFAM TGFBR1 TIMM10 TIMM13 TIMM21 TIMM23 TIMM23B TIMM29 TIMM44 TIMM50 TIMM9 TIMMDC1 TM9SF2 TM9SF3 TM9SF4 TMED2 TMED5 TMED7 TMEM106B TMEM126A TMEM126B TMEM160 TMEM165 TMEM168 TMEM201 TMEM209 TMEM214 TMEM245 TMEM259 TMEM33 TMEM38B TMEM41B TMEM43 TMEM68 TMEM87A TMEM97 TMPO TMT1A TMTC3 TMX1 TMX2 TMX3 TOMM22 TOMM40 TOMM70 TOR1A TOR1AIP1 TOR1AIP2 TOR1B TPCN1 TPR TRAM1 TRIM13 TRIM27 TRIP12 TTC13 TXNDC5 TYSND1 UBAC2 UBXN4 UNC93B1 UQCR10 UQCRC1 UQCRC2 UQCRQ VANGL1 VAPB VAT1 VDAC1 VDAC2 VDAC3 VEZT VIM VKORC1L1 VPS13A VRK2 WFS1 WLS XRCC6 XXYLT1 YME1L1 ZMPSTE24 ZNF326

Column: oc7b00134_si_002.xlsx-P2_targets_list-Unnamed_2
Caption: oc7b00134_si_002.xlsx
Genes (669): AAAS ABCB1 ABCB10 ABCB8 ABCC1 ABCD1 ABCD3 ABHD12 ABHD16A ABHD3 ABHD6 ACBD5 ACOX1 ACSL1 ACSL3 ACSL4 ACSL5 ADAM10 ADAM15 ADCK1 ADD1 ADGRG6 ADPGK AFG3L2 AGK AGPAT1 AGPAT5 AGPS AHCTF1 AHNAK AIFM1 AKAP1 ALB ALDH3A2 ALDH3B1 ALG1 ALG3 ALG5 ALG9 ALPP AMFR ANO10 ANO6 ANTXR1 APOB APOE APOOL APP ARFGAP1 ARL1 ARL6IP6 ARMC10 ARMCX3 ARV1 ASPH ATAD1 ATAD3A ATAD3B ATG9A ATL1 ATL2 ATL3 ATP13A1 ATP2A2 ATP2C1 ATP5F1C ATP5PB ATP5PD ATP6V0A1 AUP1 B3GAT3 BACE2 BAG2 BCAP29 BCAP31 BCKDHA BFAR BLTP2 BNIP1 BPNT2 BRI3BP BSG C18orf32 C2CD2 CA9 CALR CALU CAMLG CANT1 CANX CAVIN1 CCDC134 CCDC47 CCDC51 CD44 CDKAL1 CDS2 CERS1 CERS2 CERT1 CHCHD3 CHST14 CHST3 CISD1 CISD2 CKAP4 CLCC1 CLEC2B CLPTM1 CLPTM1L CNPY2 CNTNAP1 COL4A2 COMT COMTD1 COX15 COX16 COX20 COX5A COX7A2 COX7A2L CPT1A CPT2 CRELD1 CRTAP CSNK1A1 CT83 CTSA CTSC CTSD CYB5B CYB5R1 CYB5R3 CYP20A1 CYP2S1 CYP51A1 DCAKD DDRGK1 DEGS1 DERL1 DERL2 DGAT1 DHCR24 DHRS1 DHRS13 DHRS3 DHRS7 DHRS7B DIPK2A DLG1 DNAJB11 DNAJB12 DNAJC1 DNAJC10 DNAJC14 DPY19L1 DPY19L4 ECE1 EFEMP1 ELOVL1 ELOVL5 EMC1 EMC2 EMC6 EMC7 EMD EPHX1 ERGIC1 ERGIC3 ERLIN1 ERLIN2 ERMP1 ERO1A ERP29 ESYT1 ESYT2 FAF2 FAM114A2 FAM162A FAM177A1 FAM3C FAM8A1 FAR1 FBXL20 FDFT1 FECH FICD FITM2 FKBP10 FKBP9 FN1 FNDC3A FNDC3B FOXRED1 FRMD3 FTO FUBP3 FUS GAA GALNT1 GALNT2 GALNT7 GDAP1 GDPD3 GGCX GK GLB1 GLG1 GNPAT GNS GOLGA2 GOLGA5 GOLGB1 GOLIM4 GOSR1 GOSR2 GPAA1 GPAT4 GPD2 GPRC5A GPRC5C GPX8 GRAMD1A GRAMD1B GRAMD2B GRN HACD1 HACD3 HACL2 HADHA HCCS HEBP1 HINT3 HK2 HLA-C HM13 HMGCR HMOX2 HNRNPA3 HNRNPDL HNRNPH1 HNRNPH2 HNRNPH3 HS2ST1 HSD17B11 HSD17B12 HSDL1 HSP90B1 HSPA13 HSPA5 HTATIP2 HYOU1 ICMT IFI30 IFITM1 IFITM2 IFITM3 IGF2BP1 IGF2BP3 IGF2R IGFBP7 IKBIP IMMT ITGA3 ITGB1 ITGB4 ITGB5 ITM2B ITPR1 ITPR3 ITPRIP KDELR1 KDSR KTN1 L1CAM L2HGDH LAMA5 LAMC1 LARP4 LARS1 LBR LCLAT1 LEMD2 LEMD3 LGALS3BP LMAN1 LMF2 LMNA LMNB1 LMNB2 LOX LPCAT1 LPCAT3 LPCAT4 LRRC59 LRRC8A LSS LY6K MAGT1 MAN1B1 MAN2A1 MARCHF5 MARCHF6 MAVS MBOAT2 MBOAT7 MCCC2 METAP1D MFF MFN1 MFN2 MFSD1 MGAT2 MGST1 MGST2 MGST3 MIA2 MIA3 MICU1 MINPP1 MIPEP MISO1 MMAB MOSPD2 MSMO1 MT-CO2 MTARC1 MTARC2 MTCH1 MTCH2 MTDH MTFP1 MTFR1 MTO1 MTX1 MTX2 MUL1 MYO19 NBAS NCEH1 NCLN NCSTN NDC1 NDUFA13 NDUFB10 NDUFB11 NDUFB3 NDUFB6 NDUFC2 NEMP1 NFXL1 NME3 NNT NOMO2 NPC1 NR1H4 NRM NSDHL NT5C3A NUCB1 NUCB2 NUP155 NUP205 NUP210 NUP35 NUP37 NUP62 OCIAD1 ODR4 OPA1 OSBP OSBPL3 OSBPL5 OSBPL8 OSBPL9 OTULINL OXA1L P3H1 P3H2 P3H4 P4HA1 P4HA2 P4HB PAF1 PAQR7 PBXIP1 PCCB PCSK9 PCYOX1 PCYT1A PDE3A PDE3B PDIA3 PEG10 PEX14 PEX16 PGAP2 PGRMC1 PGRMC2 PHB1 PHB2 PIGG PIGK PIGN PIGO PIGQ PIGT PIGU PISD PITRM1 PKD2 PKMYT1 PLD3 PMPCB PNKD PNPLA6 POLRMT POMK POMT1 PON2 POR PPT1 PRDX4 PREB PRKCSH PRR11 PRSS21 PRXL2A PSAP PSMB2 PSMB5 PTDSS1 PTDSS2 PTGES PTGES2 PTPN1 PTRH2 PVR QPCTL QSOX2 RAB11A RAB18 RAB24 RAB29 RANBP2 RBMX RCE1 RCN1 RCN2 RDH11 RDH14 REEP5 RER1 RETSAT RFT1 RHBDD1 RHOT1 RHOT2 RMDN1 RMDN2 RMDN3 RMND1 RNF121 RPLP2 RPN1 RPN2 RTN3 RTN4 RUSF1 SACM1L SAMM50 SAR1B SARAF SCAP SCARB1 SCCPDH SCD SCO1 SCO2 SDHB SEC11A SEC22A SEC61A1 SEC61A2 SEC61B SEC62 SEC63 SEL1L SELENOS SELENOT SFXN1 SFXN3 SFXN4 SGPL1 SGPP1 SIL1 SLC12A3 SLC15A4 SLC16A6 SLC25A1 SLC25A10 SLC25A11 SLC25A12 SLC25A13 SLC25A15 SLC25A19 SLC25A20 SLC25A22 SLC25A24 SLC25A28 SLC25A3 SLC25A32 SLC25A33 SLC25A4 SLC25A44 SLC25A46 SLC25A5 SLC25A6 SLC27A2 SLC30A1 SLC30A5 SLC30A6 SLC30A7 SLC33A1 SLC35B2 SLC35E1 SLC35F2 SLC37A4 SLC41A3 SLC4A2 SLC5A3 SLC61A1 SLC6A6 SLC6A8 SLC75A1 SLCO4A1 SMPD2 SMPD4 SNX19 SOAT1 SPCS2 SPPL3 SPTLC1 SPTLC2 SQLE SQOR SREBF1 SRPRB SSR1 SSR4 ST3GAL4 ST7 STARD3 STARD7 STIM1 STING1 STT3A STT3B STX18 STX5 SUN1 SUN2 SURF1 SURF4 SYNCRIP SYVN1 TAF15 TAP1 TBL2 TECR TEX264 TFRC TGFB1 TGFBR1 THEM6 TIMM17B TIMM21 TIMM23 TIMM23B TIMM44 TIMM50 TIMMDC1 TM9SF2 TM9SF3 TM9SF4 TMC7 TMCO1 TMED1 TMED2 TMED3 TMED5 TMED7 TMEM106B TMEM11 TMEM120B TMEM126A TMEM131 TMEM135 TMEM160 TMEM161A TMEM165 TMEM201 TMEM209 TMEM214 TMEM245 TMEM259 TMEM33 TMEM38B TMEM41A TMEM41B TMEM43 TMEM68 TMEM87A TMEM97 TMPO TMT1A TMTC3 TMUB1 TMUB2 TMX1 TMX2 TMX3 TNFSF9 TOMM22 TOMM40 TOMM70 TOR1A TOR1AIP2 TOR1B TPR TRABD TRAM1 TRIM13 TSPAN6 TTC13 TTYH3 TXNDC16 TXNDC5 TYSND1 TYW1 UBAC2 UBE2J1 UBIAD1 UBXN4 UGCG UNC93B1 UQCR10 VANGL1 VAPB VDAC1 VDAC2 VDAC3 VEZT VIM VKORC1 VKORC1L1 VMA12 VPS13A VRK2 WFS1 WLS XXYLT1 YIF1A YIF1B YIPF3 YIPF4 ZDHHC6 ZMPSTE24 ZNF326

Column: oc7b00134_si_002.xlsx-P3_targets_list-Unnamed_2
Caption: oc7b00134_si_002.xlsx
Genes (455): AAAS ABCB1 ABCB10 ABCB7 ABCB8 ABCC1 ABCD1 ABCD3 ABHD12 ABHD16A ABHD6 ACAD9 ACBD5 ACOX1 ACSL1 ACSL3 ACSL4 ADAM10 ADAM15 ADCK1 ADPGK AFG3L2 AGK AGPAT5 AGPS AIFM1 AKAP1 ALB ALDH18A1 ALDH1B1 ALDH3A2 ALDH3B1 ALG9 AMFR ANKLE2 ANO10 APOB APOOL APP ARV1 ASPH ATAD1 ATAD3A ATAD3B ATG9A ATL1 ATL2 ATL3 ATP12A ATP13A1 ATP1A1 ATP1B1 ATP2A2 ATP2A3 ATP2C1 ATP5F1B ATP5MG ATP5PB ATP6V0A1 AUP1 BCAP31 BRI3BP BSG C2CD2 CANX CAVIN1 CCDC47 CCDC51 CD63 CDKAL1 CDS2 CERS2 CHCHD3 CHST14 CHST3 CISD1 CKAP4 CLCC1 CLEC2B CLPTM1 CLPTM1L CNTNAP1 COMTD1 COQ5 COX16 COX20 COX4I1 CPT1A CPT2 CRTAP CTSD CYB5B CYB5R3 CYBA CYC1 CYP51A1 DCAKD DERL1 DHCR24 DHODH DHRS1 DHRS13 DHRS7 DHRS7B DNAJA3 DNAJB12 DNAJC1 DNAJC11 ECH1 ELOVL1 EMC1 EMD EPHX1 ERGIC1 ERGIC2 ERGIC3 ERLIN1 ERLIN2 ERMP1 ERP29 ESYT1 ESYT2 ETFDH EXD2 FAF2 FAM162A FAM3C FAM8A1 FAR1 FASTKD5 FDFT1 FECH FN1 FNDC3A FOXRED1 FUS GALNT1 GALNT2 GDAP1 GDPD3 GGCX GHITM GNPAT GOLGB1 GOLIM4 GOLPH3 GPAA1 GPD2 GPRC5A GRAMD1B HACD3 HACL2 HCCS HGSNAT HINT3 HK1 HK2 HM13 HMOX2 HNRNPA3 HNRNPF HNRNPH3 HSD17B4 HSDL1 HSP90B1 HSPA5 IARS2 IDH2 IFITM1 IFITM2 IFITM3 IGF2R IKBIP IMMP2L IMMT ITGB1 ITGB4 ITPR1 ITPR3 ITPRIP KDELR2 KDSR KTN1 L1CAM L2HGDH LBR LCLAT1 LDAH LDLR LEMD2 LEMD3 LETM1 LMAN1 LMF2 LMNA LMNB1 LMNB2 LPCAT1 LPCAT2 LPCAT3 LRRC59 LSS LY6K MAGT1 MAN2A1 MATR3 MAVS MBOAT7 MFF MFN1 MFN2 MGST1 MIA2 MIA3 MIPEP MMGT1 MOGS MOV10 MPV17L2 MT-CO2 MTCH1 MTCH2 MTDH MTFP1 MTHFD1L MTX1 MTX2 MYBBP1A MYO19 NCEH1 NCLN NDC1 NDUFA13 NDUFB10 NDUFB11 NDUFB3 NIPSNAP1 NNT NOMO2 NPC1 NSDHL NT5DC2 NUCB1 NUCB2 NUP155 NUP205 NUP210 NUP214 NUP93 OCIAD1 OPA1 OSBPL8 OXA1L P3H1 P3H2 P4HA1 P4HB PCYOX1 PDE3A PDE3B PEX16 PGRMC1 PGRMC2 PHB1 PHB2 PIEZO1 PIGO PIGT PISD PITPNB PITRM1 PKD2 PLD3 PLD6 PLXNB2 PMPCB PNPLA6 POLDIP2 PON2 POR PRAF2 PREB PRSS21 PRXL2A PTDSS1 PTDSS2 PTGES PTGES2 PTGR3 PTPN1 PTRH2 QPCTL RAB11B RAB14 RAB24 RAB34 RAB9A RBMX RCN2 RDH10 RDH11 RDH13 RETSAT RHOT1 RMDN2 RMDN3 RPN1 RPN2 RRBP1 RTN3 RTN4 RTN4IP1 RUSF1 SACM1L SAMM50 SAR1A SARAF SCARB1 SCCPDH SCO1 SCO2 SDHB SEC11A SEC22A SEC61A1 SEC61B SEC62 SEC63 SEL1L SFXN1 SFXN3 SFXN4 SGPL1 SGPP1 SIGMAR1 SLC15A4 SLC16A3 SLC16A6 SLC1A5 SLC25A1 SLC25A10 SLC25A11 SLC25A12 SLC25A13 SLC25A15 SLC25A19 SLC25A20 SLC25A22 SLC25A24 SLC25A3 SLC25A33 SLC25A4 SLC25A44 SLC25A46 SLC25A5 SLC25A6 SLC27A2 SLC27A4 SLC30A5 SLC30A7 SLC33A1 SLC35B2 SLC35F2 SLC38A2 SLC5A3 SMPD4 SOAT1 SPCS2 SPTLC1 SPTLC2 SQLE SQOR SRPRA SRPRB SSR1 SSR4 ST3GAL4 STARD3 STT3A STT3B SUN1 SUN2 SURF1 SURF4 TAF15 TAP1 TBL2 TECR TFRC TGFBR1 TIMM10 TIMM21 TIMM23 TIMM23B TIMM44 TIMM50 TIMMDC1 TM9SF1 TM9SF2 TM9SF3 TM9SF4 TMED10 TMED3 TMEM106B TMEM120B TMEM126A TMEM126B TMEM160 TMEM201 TMEM209 TMEM214 TMEM245 TMEM259 TMEM33 TMEM38B TMEM68 TMEM70 TMEM87A TMEM97 TMPO TMT1A TMTC3 TMUB1 TMX1 TMX2 TMX3 TOMM22 TOMM40 TOMM70 TOR1AIP1 TOR1AIP2 TPR TRABD TRAM1 TXNDC5 TYSND1 UBAC2 UBXN4 UQCRC1 VANGL1 VAPB VDAC1 VDAC2 VDAC3 VEZT VIM VMP1 VPS13A VRK2 WFS1 WLS YIF1A YME1L1 ZMPSTE24 ZNF326

Column: oc7b00134_si_002.xlsx-3_probes_common_targets_list-Unnamed_2
Caption: oc7b00134_si_002.xlsx
Genes (328): AAAS ABCB1 ABCB10 ABCB8 ABCD1 ABCD3 ABHD12 ABHD16A ABHD6 ACBD5 ACOX1 ADAM10 ADAM15 ADCK1 ADPGK AFG3L2 AGK AGPAT5 AIFM1 ALB ALDH3A2 ALDH3B1 ALG9 AMFR ANO10 APOB APOOL APP ASPH ATAD1 ATAD3A ATAD3B ATG9A ATL2 ATL3 ATP13A1 ATP2A2 ATP2C1 ATP5PB ATP6V0A1 AUP1 BCAP31 BRI3BP C2CD2 CANX CAVIN1 CCDC47 CCDC51 CDKAL1 CDS2 CERS2 CHCHD3 CHST14 CISD1 CKAP4 CLCC1 CLPTM1 CLPTM1L CNTNAP1 COX16 COX20 CPT1A CPT2 CRTAP CYB5B CYB5R3 CYP51A1 DCAKD DERL1 DHCR24 DHRS1 DHRS13 DHRS7 DNAJB12 DNAJC1 ELOVL1 EMC1 EMD EPHX1 ERGIC1 ERGIC3 ERLIN2 ERMP1 ERP29 ESYT1 ESYT2 FAF2 FAM162A FAM3C FAM8A1 FAR1 FDFT1 FECH FN1 FNDC3A GALNT1 GDPD3 GGCX GNPAT GOLGB1 GOLIM4 GPAA1 GPD2 GPRC5A GRAMD1B HACD3 HACL2 HCCS HINT3 HK2 HM13 HMOX2 HNRNPA3 HNRNPH3 HSDL1 HSP90B1 HSPA5 IGF2R IKBIP IMMT ITGB1 ITGB4 ITPR1 ITPR3 ITPRIP KDSR KTN1 L1CAM LBR LEMD2 LEMD3 LMAN1 LMNA LMNB1 LMNB2 LPCAT1 LPCAT3 LRRC59 LSS LY6K MAGT1 MAN2A1 MARCHF5 MBOAT7 MFN1 MFN2 MIA2 MIA3 MIPEP MT-CO2 MTARC2 MTCH1 MTCH2 MTDH MTFP1 MTX1 MTX2 MYO19 NCEH1 NCLN NDC1 NDUFB10 NDUFB11 NDUFB3 NNT NOMO2 NPC1 NSDHL NUCB1 NUCB2 NUP155 NUP205 NUP210 OCIAD1 OPA1 OXA1L P3H1 P3H2 P4HB PCYOX1 PDE3A PEX16 PGRMC1 PGRMC2 PHB2 PIGO PIGT PISD PITRM1 PKD2 PLD3 PMPCB PNPLA6 PON2 POR PREB PRSS21 PRXL2A PTDSS1 PTDSS2 PTGES PTGES2 PTPN1 PTRH2 QPCTL RAB24 RBMX RCN2 RDH11 RETSAT RMDN3 RPN1 RPN2 RTN3 RTN4 RUSF1 SACM1L SAMM50 SCARB1 SCCPDH SCO1 SCO2 SEC11A SEC22A SEC61A1 SEC62 SEC63 SEL1L SFXN1 SFXN3 SFXN4 SGPL1 SGPP1 SLC25A1 SLC25A10 SLC25A11 SLC25A12 SLC25A13 SLC25A15 SLC25A19 SLC25A20 SLC25A22 SLC25A24 SLC25A33 SLC25A4 SLC25A44 SLC25A46 SLC25A5 SLC25A6 SLC27A2 SLC30A5 SLC30A7 SLC33A1 SLC35B2 SLC35F2 SLC5A3 SMPD4 SOAT1 SPCS2 SPTLC1 SPTLC2 SQLE SQOR SRPRB SSR1 SSR4 ST3GAL4 STT3A STT3B SUN1 SUN2 SURF1 SURF4 TAF15 TBL2 TECR TGFBR1 TIMM21 TIMM23 TIMM23B TIMM44 TIMM50 TIMMDC1 TM9SF2 TM9SF3 TM9SF4 TMEM106B TMEM126A TMEM160 TMEM201 TMEM209 TMEM214 TMEM245 TMEM259 TMEM33 TMEM38B TMEM68 TMEM87A TMEM97 TMPO TMT1A TMTC3 TMX1 TMX2 TMX3 TOMM22 TOMM40 TOMM70 TOR1AIP2 TPR TRAM1 TXNDC5 TYSND1 UBAC2 UBXN4 VANGL1 VAPB VDAC1 VDAC2 VDAC3 VEZT VIM VPS13A VRK2 WFS1 WLS ZMPSTE24 ZNF326

Column: oc7b00134_si_002.xlsx-P1_specific_targets_list-Unnamed_2
Caption: oc7b00134_si_002.xlsx
Genes (101): ACTN1 ACTN4 ADCK5 ADK ALDH7A1 APMAP APOO ATP2B1 ATP4A ATP5F1A ATP6AP1 BAG6 BST2 CHD2 CNST COQ3 CTDSPL2 DAGLB DCK DDX10 DDX28 DGKE DHCR7 DNAJC3 DST ECPAS EEA1 FLOT1 FUBP1 GCNT2 GDE1 GLT8D1 GSTO1 HAX1 HLA-A HNRNPC HNRNPM IDH3G JAGN1 KHDRBS1 KHSRP LACTB LETMD1 LRPPRC MCM2 MPRIP MRPL45 NASP NDUFA11 NDUFS7 NDUFS8 NELFA NFU1 NUMA1 PARL PDHA1 PEX11B PIGS PLEC PLOD3 PNPLA8 PRELID3B PSMA3 PSMA6 PSMB4 PSMB6 PSMD3 RAB10 RAB1A RAB32 RBM10 RNF20 RP2 SFPQ SLC25A16 SLC25A25 SLC25A35 SLC25A36 SLC25A39 SLC29A1 SLC38A5 SMOC1 SPTBN1 STOML2 STX10 STX6 SYNE2 SYNGR2 TFAM TIMM13 TIMM29 TIMM9 TMEM168 TMPO TPCN1 TRIM27 TRIP12 UQCRC2 UQCRQ VAT1 XRCC6

Column: oc7b00134_si_002.xlsx-P2_specific_targets_list-Unnamed_2
Caption: oc7b00134_si_002.xlsx
Genes (208): ABHD3 ACSL5 ADD1 ADGRG6 AGPAT1 AHCTF1 AHNAK ALG3 ALPP ANTXR1 APOE ARFGAP1 ARL1 ARMC10 ARMCX3 ATP5F1C B3GAT3 BACE2 BCAP29 BFAR BLTP2 BNIP1 C18orf32 CA9 CALR CAMLG CANT1 CCDC134 CD44 CERT1 CISD2 CNPY2 COL4A2 COX7A2L CSNK1A1 CT83 CTSA CTSC CYB5R1 CYP2S1 DDRGK1 DHRS3 DIPK2A DLG1 DNAJB11 DNAJC10 DNAJC14 DPY19L1 ECE1 EFEMP1 ELOVL5 EMC2 EMC6 ERO1A FAM114A2 FAM177A1 FBXL20 FICD FITM2 FKBP10 FKBP9 FNDC3B FTO GAA GALNT7 GK GLB1 GNS GOLGA5 GOSR1 GOSR2 GPAT4 GPRC5C GRAMD2B HACD1 HEBP1 HLA-C HS2ST1 HSD17B12 IFI30 IGF2BP1 IGF2BP3 IGFBP7 ITGA3 ITGB5 ITM2B KDELR1 LAMA5 LAMC1 LARP4 LARS1 LOX LRRC8A MAN1B1 MBOAT2 MCCC2 METAP1D MFSD1 MGAT2 MGST2 MICU1 MINPP1 MISO1 MMAB MOSPD2 MTARC1 MTFR1 MTO1 MUL1 NBAS NDUFB6 NME3 NR1H4 NT5C3A NUP62 OSBP OSBPL3 OSBPL5 OSBPL9 P3H4 P4HA2 PAF1 PAQR7 PCSK9 PCYT1A PDIA3 PEG10 PEX14 PGAP2 PIGN PIGQ PKMYT1 PNKD POLRMT POMT1 PPT1 PRDX4 PRKCSH PRR11 PSMB2 PSMB5 PVR QSOX2 RAB18 RANBP2 RCE1 RCN1 RDH14 REEP5 RER1 RFT1 RHBDD1 RHOT2 RMDN1 RNF121 RPLP2 SAR1B SCAP SCD SEC61A2 SELENOS SELENOT SIL1 SLC12A3 SLC25A28 SLC30A1 SLC30A6 SLC35E1 SLC41A3 SLC4A2 SLC61A1 SLC6A6 SLC6A8 SLC75A1 SMPD2 SNX19 SPPL3 SREBF1 STARD7 STING1 SYNCRIP TEX264 TGFB1 THEM6 TIMM17B TMC7 TMCO1 TMED1 TMEM11 TMEM131 TMEM135 TMEM161A TMEM41A TMUB2 TNFSF9 TSPAN6 TTYH3 TXNDC16 TYW1 UBE2J1 UBIAD1 UGCG VKORC1 VMA12 YIF1B YIPF3 YIPF4 ZDHHC6

Column: oc7b00134_si_002.xlsx-P3_specific_targets_list-Unnamed_2
Caption: oc7b00134_si_002.xlsx
Genes (40): ACAD9 ANKLE2 ATP1B1 ATP2A3 ATP5F1B ATP5MG CD63 CYBA DNAJA3 ETFDH EXD2 FASTKD5 HGSNAT HSD17B4 IARS2 IMMP2L KDELR2 LDAH LDLR LETM1 LPCAT2 MATR3 MOGS MPV17L2 MYBBP1A NUP214 PLD6 PLXNB2 POLDIP2 RAB14 RDH10 SIGMAR1 SLC1A5 SLC27A4 SLC38A2 SRPRA TM9SF1 TMED10 TMEM70 VMP1
